Paper: PMC12768868
Gene lists read by software from the paper's tables and supplementary files (Rummagene). Names were converted to human gene symbols, whatever the organism studied; row order is not kept.

Column: mmc1.pdf-0-LARS
Genes (8): EEF1E1, AIMP1, AIMP2, IARS1, KARS1, RARS1, AARS1, DARS1
